Gene lists read by software from the paper's tables and supplementary files (Rummagene). Names were converted to human gene symbols, whatever the organism studied; row order is not kept.

Genes (28): FOS IL6 CTNNB1 CCND1 MAPK3 JUN IL1B KRAS EGF NR3C1 HSP90AA1 MAPK8 EGFR IL4 MAPK1 TNF AKT1 NRAS PIK3R1 MAPK14 FOXO3 TP53 EDN1 STAT3 AR ESR1 STAT1 NFKB1
Column: fphar-14-1257617.nxml--Name
Caption: DC. Ultimately, 28 core targets were obtained and ranked by degree values (Figures 9B–D; **Table 3**)  Specifc information of the 28 key target genesMAPK3JUNTP53MAPK1STAT3AKT1PIK3R1HSP90AA1CTNNB1MAPK14ESR1EGFRFOSMAPK8IL6TNFNFKB1STAT1KRASNRASNR3C1EGFFOXO3IL1BCCND1AREDN1IL4

Paper: PMC10551636
